Gene lists read by software from the paper's tables and supplementary files (Rummagene). Names were converted to human gene symbols, whatever the organism studied; row order is not kept.

Genes (13): NSD2, FHOD3, COL5A1, STAC, WWOX, CEMIP, MYPN, CAMSAP1, EHMT1, CEP112, ITGAV, LMO7, MYBPC1
Column: 12864_2023_Article_9141.nxml--P-
Caption: Based on log**2**  DE-circRNAs in goat IMPA and IMPA4.23E− 20LMO7MYBPC1COL5A1MYPNFHOD3STAC3.34E−07CEMIPEHMT1ITGAVCAMSAP1CEP112WWOXWHSC1

Genes (82): ACVR1, HNRNPD, FGD4, ADAR, YIPF4, PGPEP1, SRCAP, TERT, LGALS3BP, CRTC3, OR2D2, ZNF784, HMGA1, HNRNPUL1, MINK1, SLC7A1, SLC35E1, RBM41, CDK6, THEMIS2, SOX11, C6orf132, ACTR2, CNBP, CHEK1, LMOD3, EIF4E, ENTPD1, VKORC1L1, NR4A3, TAOK1, PPP2CA, SLC30A3, HBS1L, BAZ2A, ATP2B1, TSPAN14, OGT, DCAF17, SS18, RTN3, TIAL1, CACNG8, DPH1, SLC4A1, CLEC17A, SYNGR1, FRMPD3, G3BP1, NRIP1, UBE2Z, CABLES1, CCDC6, CPNE2, IGFBP5, IYD, FOXN3, KIF6, ZNF207, MYH9, TTPAL, ATXN3, ZBTB4, NFYA, FBXW7, VPS4A, DAZAP2, ZNF585B, RBM27, CTNNBIP1, CELSR3, FOXO3, RAVER2, MEGF9, WDPCP, PTBP1, FANCA, GNE, UBN2, PSMB2, KPNA6, ORAI2
Column: 12864_2023_9141_MOESM6_ESM.xlsx-circ_0000946-Unnamed_2
Caption: mRNAs (Fig. 6). The GO and KEGG analysis results were listed in Supplementary Material S**5**  Additional file 6: Supplementary Material S5. Top 20 of the KEGG Pathway enrichment analysis

Genes (37): OR2D2, CELSR3, LGALS3BP, UBE2Z, CABLES1, NFYA, HMGA1, PTBP1, CCDC6, ENTPD1, MYH9, NRIP1, SLC7A1, ATP2B1, KIF6, MINK1, DAZAP2, CTNNBIP1, VPS4A, DCAF17, ZNF585B, BAZ2A, CRTC3, FANCA, VKORC1L1, CPNE2, ACTR2, NR4A3, SLC30A3, ZNF207, OGT, RTN3, ZBTB4, KPNA6, HNRNPUL1, CDK6, PSMB2
Column: 12864_2023_9141_MOESM6_ESM.xlsx-Circ_0005870-Unnamed_2
Caption: mRNAs (Fig. 6). The GO and KEGG analysis results were listed in Supplementary Material S**5**  Additional file 6: Supplementary Material S5. Top 20 of the KEGG Pathway enrichment analysis

Paper: PMC9883971
